Paper: PMC10261919
Gene lists read by software from the paper's tables and supplementary files (Rummagene). Names were converted to human gene symbols, whatever the organism studied; row order is not kept.

Column: 2250.pdf-6-MAGEB2
Genes (8): DCT, MAGEC1, MAGEC2, MLANA, PMEL, PRAME, TDRD6, TRPM1

Column: 2250.pdf-14-Unnamed_0
Genes (6): C5orf22, HOXC13, MAGEC2, MLANA, PMEL, ZKSCAN1
